Paper: PMC10998097
Source: Rummagene, which extracts columns of genes from supplementary tables. Genes are given as human symbols even where the study used another organism, and not in the table's order.

Column: main.nxml-Table_2-Benchmark
Genes (8): ATP5PF F10 F2 F3 F5 F7 F8 F9
